Paper: PMC7618310 (part 7 of 7)
Gene lists read by software from the paper's tables and supplementary files (Rummagene). Names were converted to human gene symbols, whatever the organism studied; row order is not kept.

Column: EMS209392-supplement-Table_S7.xlsx-HAP1_WT_and_CEP83KO-Unnamed_0
Genes (1373): AARS1, AASDHPPT, AATF, ABCD3, ABCE1, ABCF1, ABCF2, ABCF3, ACACA, ACIN1, ACLY, ACO1, ACOT7, ACP1, ACSL1, ACSL3, ACTB, ACTBL2, ACTG1, ACTL6A, ACTN1, ACTN4, ACTR10, ACTR1A, ACTR1B, ACTR2, ACTR3, ADAR, ADCY10, ADD1, ADH5, ADK, ADNP, ADRM1, ADSL, AGPS, AHCTF1, AHCY, AHNAK, AHSA1, AIF1L, AIFM1, AIMP1, AIMP2, AKAP12, AKAP13, AKAP8L, AKAP9, AKIP1, AKNA, AKR1A1, ALMS1, ALPL, ALYREF, ANAPC7, ANKDD1B, ANKRD26, ANKRD35, ANP32E, ANXA6, AP2B1, AP3D1, APP, APPL1, APRT, ARCN1, ARF4, ARF5, ARF6, ARFIP2, ARG1, ARHGAP11A, ARHGEF1, ARHGEF17, ARHGEF2, ARL1, ARL2, ARL3, ARMC6, ARPC1A, ARPC1B, ARPC2, ARPC3, ARPC4, ARPC5L, ASCC3, ASH2L, ASNS, ASPRV1, ASS1, ATIC, ATP5F1A, ATP5F1B, ATP5F1C, ATP6AP1, ATP6V0A1, ATP6V0A2, ATP6V0D1, ATP6V0D2, ATP6V1A, ATP6V1C1, ATP6V1E1, ATP6V1G1, ATXN10, ATXN2L, AURKB, BAG2, BAG6, BANF1, BASP1, BAZ1B, BCCIP, BCLAF1, BICD1, BLVRA, BLVRB, BMS1, BOLA2, BOP1, BRIX1, BSG, BST2, BTRC, BUB1B, BUB3, BUD23, BYSL, BZW1, C1QBP, C2CD3, CACNA2D2, CACYBP, CAD, CALM1, CALML5, CALR, CAMK2D, CAMK2G, CANX, CAPRIN1, CAPZA1, CAPZA2, CAPZB, CARD10, CARHSP1, CASD1, CASP14, CBS, CBX3, CBX5, CBY1, CCAR2, CCDC138, CCDC14, CCDC15, CCDC18, CCDC50, CCDC61, CCDC77, CCHCR1, CCNB1, CCP110, CCSAP, CCSER2, CCT2, CCT3, CCT4, CCT5, CCT6A, CCT7, CCT8, CD59, CDC14A, CDC42, CDC42BPB, CDCA8, CDH2, CDK1, CDK5, CDK5RAP2, CDSN, CENPV, CEP120, CEP128, CEP131, CEP135, CEP152, CEP162, CEP164, CEP170, CEP170B, CEP19, CEP192, CEP20, CEP250, CEP290, CEP295, CEP350, CEP41, CEP43, CEP55, CEP57, CEP57L1, CEP63, CEP68, CEP70, CEP72, CEP76, CEP78, CEP83, CEP89, CEP95, CEP97, CETN2, CETN3, CFAP97, CFL1, CGN, CGNL1, CHCHD3, CHD4, CHMP4B, CHORDC1, CHTOP, CIAO2B, CIAPIN1, CIBAR1, CKAP2, CKAP5, CKB, CKMT1A, CLIC1, CLIC4, CLINT1, CLTA, CLTC, CLTCL1, CMPK1, CNBP, CNN3, CNOT1, CNP, CNTFR, CNTLN, CNTRL, CNTROB, COA7, COASY, COG3, COL6A6, COPA, COPB1, COPB2, COPE, COPG1, COPS2, CORO7, COX5A, COX6B1, COX7A2, CPA4, CPAP, CPNE3, CPQ, CPSF3, CRACD, CRKL, CROCC, CS, CSDE1, CSE1L, CSK, CSNK1E, CSPP1, CTNNA1, CTNNB1, CTNND1, CTPS1, CTTN, CUEDC1, CUL9, CYP51A1, DARS1, DAZAP1, DBN1, DCAF13, DCAF7, DCD, DCLK1, DCP1A, DCTN1, DCTN4, DCTN5, DCXR, DDB1, DDX1, DDX10, DDX17, DDX18, DDX20, DDX21, DDX24, DDX27, DDX39A, DDX39B, DDX41, DDX46, DDX5, DDX52, DDX54, DDX56, DDX6, DEK, DENND2B, DENR, DES, DHFR, DHPS, DHX15, DHX9, DIAPH3, DICER1, DIXDC1, DLGAP1, DLST, DMKN, DNAAF5, DNAJA1, DNAJA2, DNAJA3, DNAJB6, DNAJC11, DNAJC7, DNM1L, DNM2, DNMT1, DNTTIP2, DOCK7, DPY30, DPYSL5, DRG1, DRG2, DSC1, DSG1, DSG2, DSP, DSTN, DTYMK, DUSP8, DUSP9, DYNC1H1, DYNC1I2, DYNC1LI1, DYNC1LI2, DYNLL1, DYNLT1, DZIP1, DZIP1L, EBNA1BP2, ECPAS, EDC4, EEA1, EEF1A2, EEF1B2, EEF1D, EEF1E1, EEF1G, EEF2, EFHD1, EFR3A, EFTUD2, EIF2A, EIF2AK2, EIF2B4, EIF2D, EIF2S1, EIF3A, EIF3B, EIF3D, EIF3E, EIF3F, EIF3G, EIF3I, EIF3L, EIF3M, EIF4A1, EIF4A2, EIF4A3, EIF4G1, EIF4G2, EIF5, EIF5B, EIF6, ELAVL1, ELOB, ELOC, ELP1, ELP3, EMD, ENAH, ENO1, EPB41, EPB41L3, EPB41L5, EPPK1, EPRS1, ERAL1, ERCC6L, ERH, ERLIN2, ETFA, ETFB, EWSR1, EXOC4, EXOC8, FABP5, FAF2, FAM120A, FAM161A, FAM184B, FAM81A, FANCI, FARP1, FARSA, FARSB, FASN, FASTKD4, FBF1, FBL, FBLL1, FBXW11, FEN1, FHL1, FKBP4, FLG, FLG2, FLII, FLNA, FLNB, FLNC, FLOT1, FLOT2, FMR1, FN3K, FSCN1, FTSJ3, FUBP3, FUS, FXR1, FXR2, G3BP1, G3BP2, G6PD, GAK, GALE, GAN, GANAB, GAPDH, GAPVD1, GART, GBF1, GCN1, GEMIN4, GEMIN5, GET3, GET4, GFPT1, GIPC1, GIPC2, GLE1, GLIPR2, GLRX3, GMPS, GNAI1, GNAI2, GNAI3, GNAS, GNAZ, GNB1, GNB2, GNG12, GNL3, GOPC, GPC3, GPC4, GPX1, GPX4, GRWD1, GSN, GSTP1, GTF2E1, GTF2I, GTPBP1, GTPBP4, H1-10, H1-2, H1-3, H1-4, H2AC21, H3-3A, H3C15, H4C1, HACD3, HADHA, HAL, HAT1, HAUS1, HAUS2, HAUS3, HAUS4, HAUS5, HAUS6, HAUS7, HAUS8, HBS1L, HDAC2, HDAC6, HDLBP, HEATR1, HECTD1, HERC1, HERC2, HLA-A, HLA-C, HMGCS1, HNRNPA0, HNRNPA2B1, HNRNPA3, HNRNPAB, HNRNPC, HNRNPD, HNRNPDL, HNRNPF, HNRNPH1, HNRNPH2, HNRNPH3, HNRNPK, HNRNPL, HNRNPM, HNRNPR, HNRNPU, HNRNPUL1, HNRNPUL2, HOXB4, HRNR, HSBP1, HSD17B10, HSP90AA1, HSP90AB1, HSP90B1, HSPA14, HSPA4, HSPA4L, HSPA5, HSPA8, HSPA9, HSPB1, HSPD1, HSPH1, HTATSF1, HUWE1, HYOU1, IARS1, IDH1, IDH2, IDH3A, IGBP1, IGF2BP1, IGF2BP2, IGF2BP3, IKZF5, ILF2, ILF3, ILK, IMMT, IMPDH1, IMPDH2, INCENP, INTS3, IPO4, IPO5, IPO7, IQCB1, IQCC, IQGAP1, IQGAP2, IRAG2, IRAK1, IRAK1BP1, IRF2BP1, ITCH, ITM2A, ITPKA, ITPKB, ITPR2, ITPR3, ITPRID2, JUP, KCNIP3, KDM1A, KHDRBS1, KHSRP, KIAA0586, KIAA0753, KIAA1328, KIAA1671, KIDINS220, KIF11, KIF14, KIF1A, KIF23, KIF2C, KIF5B, KIFBP, KIZ, KNOP1, KPLCE, KPNA2, KPNB1, KPRP, KRR1, KRT1, KRT10, KRT13, KRT14, KRT16, KRT17, KRT18, KRT2, KRT5, KRT6A, KRT6B, KRT6C, KRT78, KRT79, KRT9, LAMTOR1, LAMTOR2, LAMTOR3, LAMTOR4, LAMTOR5, LAP3, LARP4B, LARS1, LAS1L, LCE1B, LDHA, LDHB, LGALS1, LHX8, LIG3, LIMA1, LIMCH1, LIN7A, LMNA, LMNB1, LMNB2, LMO7, LONP1, LRBA, LRCH2, LRCH3, LRPPRC, LRRC1, LRRC40, LRRC41, LRRC45, LRRC47, LRRCC1, LRRFIP1, LRRFIP2, LSM14A, LSR, LUC7L2, LUC7L3, LUZP1, LYN, LZTS2, MACROH2A1, MAGED1, MAGED2, MAK16, MAP1B, MAP2K1, MAP2K2, MAP2K7, MAP4, MAP7D1, MAP7D3, MAPRE1, MARCKS, MARCKSL1, MARK2, MATR3, MAVS, MCCC1, MCM2, MCM3, MCM4, MCM5, MCM6, MCM7, MDC1, MDH2, MEPCE, METAP1, MGST3, MIB1, MIIP, MKI67, MLF2, MLH1, MLLT11, MMS19, MOV10, MPHOSPH9, MPRIP, MRE11, MSH2, MSI1, MT-CO2, MTA2, MTCH2, MTHFD1, MTOR, MTREX, MTX2, MUC16, MYBBP1A, MYBPC2, MYCBP, MYH10, MYH11, MYH14, MYH9, MYL12A, MYL6, MYL6B, MYLK, MYO10, MYO18A, MYO19, MYO1B, MYO1C, MYO1D, MYO1E, MYO5A, MYO5B, MYO5C, MYO6, MYO9A, MZT1, NAA30, NAP1L1, NARS1, NASP, NAT10, NBR1, NCAPD2, NCAPG, NCAPH, NCBP1, NCDN, NCKIPSD, NCS1, NDC80, NDE1, NDFIP1, NDUFB5, NEDD1, NEDD8, NEK2, NES, NEXN, NFKB2, NFXL1, NGDN, NHLRC2, NIFK, NIN, NINL, NIP7, NKRF, NME7, NOC2L, NOL11, NOL7, NONO, NOP14, NOP16, NOP2, NOP53, NOP56, NOP58, NOSIP, NPM1, NPM3, NSA2, NSF, NSUN2, NTMT1, NUCLEOLIN, NUDT2, NUF2, NUMA1, NUP133, NUP155, NUP160, NUP188, NUP205, NUP210, NUP214, NUP35, NUP37, NUP62, NUP85, NUP88, NUP93, NUP98, NXF1, NXN, ODF2, OFD1, OGA, OGFR, OGT, OLA1, OSBP, OSBPL3, OXSR1, P3H2, P4HB, PA2G4, PABPC1, PABPC4, PABPN1, PAFAH1B2, PAFAH1B3, PAICS, PALM, PALM2AKAP2, PARP1, PAWR, PBK, PC, PCBP1, PCBP2, PCK2, PCM1, PCNT, PDCD11, PDCD4, PDCD6, PDCD6IP, PDE8A, PDHB, PDHX, PDLIM5, PDS5A, PDXDC1, PEF1, PEG10, PELO, PFKL, PFKM, PFKP, PFN1, PFN2, PGAM5, PGK1, PGRMC1, PHB2, PHGDH, PIBF1, PIK3C3, PIN1, PJA1, PJA2, PKM, PKN3, PKP2, PKP4, PLAA, PLEC, PLEKHA5, PLEKHG1, PLEKHG3, PLK1, PLK4, PMVK, PNMA1, PNMA2, PNN, PNO1, POC1A, POC1B, POC5, POLD1, POLR2B, POLR2H, POP1, POU5F1, PPA1, PPARD, PPIA, PPIB, PPID, PPIH, PPIL1, PPP1CA, PPP1CB, PPP1CC, PPP1R12A, PPP1R12B, PPP1R18, PPP1R9A, PPP1R9B, PPP2R1A, PPP2R1B, PPP2R2A, PPP2R3C, PPP6R3, PRDX1, PRDX2, PRDX3, PRDX5, PRDX6, PRKACG, PRKAR1A, PRKAR2A, PRKAR2B, PRKDC, PRKRA, PRMT5, PRNP, PRPF19, PRPF6, PRPF8, PSAT1, PSIP1, PSMA4, PSMA5, PSMC1, PSMC2, PSMC3, PSMC4, PSMC5, PSMC6, PSMD1, PSMD11, PSMD12, PSMD13, PSMD14, PSMD2, PSMD3, PSMD4, PSMD6, PSMD7, PSMD8, PSMD9, PSME1, PTBP1, PTGES2, PTGES3, PTPN18, PTRH2, PUM3, PWP2, PYCR1, QKI, RAB10, RAB3GAP2, RACGAP1, RACK1, RAD21, RAD23B, RAD50, RAE1, RAI14, RALGAPA2, RALY, RAN, RANBP1, RANBP2, RANGAP1, RARS1, RAVER1, RB1, RB1CC1, RBBP4, RBBP7, RBM14, RBM15, RBM25, RBM28, RBM39, RBM8A, RCBTB1, RCBTB2, RCN2, RECQL, RELA, RELL1, REPIN1, RFC2, RFC3, RFC4, RFC5, RFLNA, RHEB, RHOT2, RMDN3, RNH1, RNPS1, RP2, RPAP1, RPF2, RPGRIP1L, RPL10, RPL10A, RPL11, RPL12, RPL13, RPL14, RPL15, RPL17, RPL18, RPL18A, RPL19, RPL21, RPL23, RPL24, RPL27, RPL27A, RPL28, RPL29, RPL3, RPL30, RPL32, RPL34, RPL35, RPL35A, RPL36, RPL38, RPL4, RPL5, RPL6, RPL7, RPL7A, RPL8, RPL9, RPLP1, RPLP2, RPN1, RPS10, RPS11, RPS12, RPS13, RPS14, RPS15, RPS15A, RPS16, RPS17, RPS18, RPS2, RPS20, RPS23, RPS24, RPS25, RPS27, RPS27L, RPS3, RPS3A, RPS4X, RPS5, RPS6, RPS6KA1, RPS7, RPS8, RPS9, RPSA, RRAS2, RRBP1, RRM1, RRP1, RRP12, RRP36, RRP9, RRS1, RSF1, RSL1D1, RTCB, RTRAF, RUVBL1, RUVBL2, S100A16, S100A6, S100A9, SACM1L, SACS, SAE1, SAMM50, SAPCD2, SAR1A, SART3, SAXO6, SBSN, SCLT1, SCRN1, SDCCAG8, SEC13, SEC16A, SEC22B, SEC23A, SEC31A, SEC61B, SERBP1, SERPINB12, SERPINH1, SF1, SF3A1, SF3B1, SF3B3, SF3B6, SFI1, SFPQ, SGTA, SH3BGRL2, SHMT2, SIPA1L1, SIPA1L3, SKP1, SLC16A1, SLC25A1, SLC25A3, SLC25A5, SLC27A2, SLC3A2, SLC43A2, SMARCA5, SMARCC1, SMC2, SMC4, SMU1, SNAP23, SND1, SNRNP200, SNRPD1, SNRPD2, SNRPD3, SNRPE, SNTB2, SNU13, SNW1, SNX1, SNX4, SON, SOX2, SPAG5, SPART, SPC24, SPC25, SPECC1, SPECC1L, SPICE1, SPOUT1, SPTAN1, SPTBN1, SPTBN2, SRCAP, SRM, SRP14, SRP68, SRPRA, SRPRB, SRRM2, SRRT, SRSF3, SRSF7, SSB, SSH1, SSH2, SSNA1, SSRP1, STAT3, STAU1, STIL, STIP1, STK39, STOML2, STRAP, STX18, SUB1, SUCLG2, SUGT1, SUN1, SUPT16H, SVIL, SYMPK, SYNCRIP, SYNE2, TADA2B, TAGLN2, TARDBP, TARS1, TBC1D15, TBC1D2B, TBC1D31, TBCD, TBL3, TCHP, TCIRG1, TCP1, TFRC, TGM1, TGM3, THRAP3, TIMM44, TIMM50, TJP1, TKT, TLN1, TMEM201, TMEM209, TMEM33, TMEM50A, TMEM50B, TMOD1, TMOD2, TMOD3, TMPO, TMX1, TNPO1, TNPO2, TNPO3, TNS3, TOLLIP, TOM1, TOM1L2, TOMM22, TOMM34, TOMM40, TOP2A, TPI1, TPM3, TPM4, TPR, TPRN, TPT1, TRA2B, TRAF5, TRANK1, TRAP1, TRIM23, TRIM25, TRIM27, TRIM28, TRIM37, TRIM41, TRIM7, TRIOBP, TRIP12, TRIP13, TRMT112, TRPS1, TSG101, TSGA10, TTC5, TTF2, TTI1, TTI2, TTLL12, TTN, TUBA1B, TUBA1C, TUBA4A, TUBAL3, TUBB, TUBB2A, TUBB2B, TUBB3, TUBB4A, TUBB4B, TUBB6, TUBB8, TUBGCP2, TUBGCP3, TUBGCP4, TUBGCP5, TUBGCP6, TUFM, TXLNA, TXN, TXNL1, TYMS, U2AF2, UACA, UBA1, UBA2, UBA6, UBAP2, UBAP2L, UBQLN2, UBR2, UBR4, UBXN1, UBXN7, UCHL1, UCHL3, UHRF1, UMPS, UNC45A, UPF1, USO1, USP14, USP5, USP9X, UTP14A, UTP15, UTP18, UTP3, UTP4, UTP6, UTRN, VAPA, VARS1, VCP, VDAC1, VDAC2, VDAC3, VIM, VNN1, VNN2, VPS28, VPS37B, VPS4B, WARS1, WDR12, WDR18, WDR3, WDR36, WDR43, WDR47, WDR77, WDR82, WDR90, WRAP73, XPO1, XPO5, XPOT, XRCC5, XRCC6, XRN2, YARS1, YBX1, YBX3, YES1, YTHDC2, YTHDF2, YTHDF3, YWHAE, YWHAG, YWHAH, YWHAQ, YWHAZ, ZBTB20, ZC3H11A, ZC3HAV1, ZFP62, ZNF512, ZNF865, ZW10, ZYX
